Paper: PMC10204220 (part 2 of 2)
Source: Rummagene, which extracts columns of genes from supplementary tables. Genes are given as human symbols even where the study used another organism, and not in the table's order.

Column: 40164_2023_407_MOESM16_ESM.csv--Unnamed_0
Caption: Supplementary Material 16: DEGs of Monocytes
Genes (1049): CD14, DCXR, ADAM9, TMSB4X, SLC7A7, MAFB, ATP5MG, PCBP2, NFKBID, RPL19, MS4A1, CYTH1, TNFSF13B, MS4A4A, DHRS7, ALDH1A1, IFI6, PTGS2, RPL10A, ACYP2, RDH11, TRIR, CDC42SE2, TNFSF12, RALA, MT-ND4L, IGFBP7, TAP2, RPS8, RPL41, RPL18, ETFA, RPS27A, S100A6, EIF3J, RPL13, TET2, SPART, ATP6V0C, PLIN2, DHX15, USP12, MGST2, DDX5, CFLAR, ZFHX3, ZNF480, KMT2E, CSF1R, GPN3, BTG1, BLVRA, HSPB1, HOMER3, ADGRE5, NFKB1, TUBB6, APOL3, COTL1, G0S2, RSBN1L, CFL1, LGALS3, RPL15, RAP1A, TNF, NR4A3, GAPDH, MGAT4A, ASAP1, PTPN1, FCGRT, ARPC3, FBP1, EIF3M, SLC40A1, HNRNPC, P4HB, C3orf38, PRR13, MAP3K8, GYPC, NUB1, MXD1, HMGN1, EIF3D, ANXA2, RPL7A, UQCC5, EIF3H, C5AR1, DDX18, NAA15, PTMS, KDELR1, TCEAL4, PSAP, HBB, C1QB, PLA2G15, FOS, LDHB, CTSB, LYSET, RPS29, P2RY6, CSNK1G2, HNRNPL, VSIG4, MARCKSL1, ETV3, ATF3, CCL3L1, SPP1, CFP, CCL2, NOP53, EIF4H, PTMA, BABAM1, CMTM6, VAMP5, MAPK1IP1L, IL7R, LSM8, RPL11, RPL27A, FSCN1, EWSR1, WAC, SMIM14, HSP90AA1, RPS7, HLA-DOB, MAT2A, KPNA2, OLR1, RPL22L1, SCLT1, RPS14, IKZF1, GMDS, NUDT4, SNRPB2, PSMA2, CRYBG1, STAU1, RPL35A, STK17A, SRGN, UNC119, AP2M1, STMN1, TMEM141, ANKRD33B, PAIP1, PECAM1, SP110, NOP10, HBA2, BIRC3, PLCD1, FTH1, NACA, INSIG1, ITGAX, DNASE2, MOB1A, RPS9, IRAG2, CAT, PTGES3, JUN, GNAQ, CD99, TNFSF9, FCGR2A, AOAH, TLR10, FOLR2, SEC11C, LMAN1, EMC7, CLEC9A, RBM25, ATP5MJ, LAIR1, MGST3, TNFRSF13C, SMCO4, LIMD2, CUTA, CHCHD6, BST2, VCAM1, TRAPPC12, TERF1, ACAA1, LBR, VMO1, HOPX, SCPEP1, CORO1B, RGS13, EIF4B, PSMA1, ABHD12, BCL11A, ANXA6, CIITA, PKM, IGSF6, RPLP0, MGP, ACTG1, RHEB, DSE, EGR1, CD44, RUNX3, S100B, UBE2J1, ARRB2, LGALS2, QPCT, EPSTI1, CXCL8, RACK1, RAC2, CAPZA1, MMP9, PARK7, FGL2, RPL28, PNN, HLA-DQA2, CXCL2, CYRIA, IL1B, ARPC4, DNAJC4, SEC61B, TMEM176B, PBX2, STARD7, SLC3A2, TAGLN2, IFI44L, RPLP1, MKNK2, CD302, H2AZ2, TMEM59, SMARCA5, LCP1, ARHGDIB, BRI3, CANX, PRPSAP2, RPL5, NSRP1, DNAJC2, LGMN, DAPP1, HNRNPD, IRF4, MT1X, GPR183, CDC37, HINT1, PHF20, PLAAT3, UBE2G1, PDHB, ABCF1, LRPAP1, RAB32, MARCKS, RPS3A, MT-ND6, PRMT1, CNOT6L, MS4A6A, SRP72, HMOX1, LTB, SREK1IP1, DCPS, WDFY4, B3GNT5, PDLIM5, PPP1CC, RBBP7, SERPINB1, IRF8, DDIT3, JCHAIN, BNIP3L, RPLP2, SMIM20, IQGAP1, CBL, TMEM50A, CTSL, PSMA5, ADM, CPNE3, HBEGF, CHMP1B, AMZ2, MT-CO1, COPS4, YWHAQ, PCBP1, FILIP1L, DUSP2, CLEC2B, FCGR3A, GK, ANP32B, FXYD5, RPL23A, CORO1A, NOP58, SMAP2, CD151, MS4A7, PFN1, RPL37, RBMS1, IER3, FGFR1OP2, VDAC2, ATP6V0E1, LSM7, POGLUT1, GALM, RNASE6, PDAP1, SINHCAF, OSBPL1A, TIMMDC1, DENND4A, ID2, IRF2BP2, SPRED1, CYBA, CHCHD10, HELLS, SELENOM, ERICH1, PTPN6, TOMM20, MTPN, RNASET2, RARA, CCL4, KCNK6, VKORC1, TNFSF13, GAS6, SNX3, GNPDA1, TUBA1C, VDAC1, CTSD, SMIM30, HSPA1A, CLEC10A, CD4, AHNAK, TPR, CCT8, TBCA, C12orf75, ZNF581, DYNLT3, ABL2, HSPA1B, DAB2, PLAAT4, RPL22, RPL3, PSME2, PPP1R15A, SNRNP25, THBD, TNIP2, LILRB4, CAP1, CCT6A, SNRPD1, ETS1, NTAN1, DAD1, ANXA5, MSMB, SCN1B, PRDX1, P4HA1, MT-CYB, MAF, B2M, SP140, SELENOP, MT-ND5, PSMB1, AKNA, LMNA, S100A8, SIAH2, NUCB1, CD72, MZT2A, APLP2, CD1E, SLBP, TANK, TMEM14B, HERPUD1, EEF1A1, FUCA1, C1QA, OXA1L, EIF4E2, SERPINH1, PRXL2A, ATP5F1A, AREG, CRTAP, HGF, NMI, RHOB, YWHAZ, LSM6, SAR1B, CRIP1, SMIM29, MYO1G, HNRNPA1, FIS1, SEPTIN9, IDO1, PNRC1, CSRP1, S100A12, BANK1, MRPL23, RPS10, GTF2E2, SDSL, MTHFS, TNFAIP8, TMEM219, TRADD, DNAJB4, CSTB, CD63, C1orf162, RAP1B, CCL19, RNF13, MT-ND3, ARHGAP22, MEF2A, COX5A, SARAF, CD300A, PABPC1, SFT2D2, RPS26, RRAGD, TAP1, PLAC8, TRAF3IP3, IRF3, ARMCX3, MBD2, EIF3F, BRK1, CEBPA, APOE, ITGB1, TMBIM4, ISG20, ATP6V1F, MPC2, GASK1B, COMMD1, G3BP2, FCGR2B, CREG1, MT2A, HLA-DQB1, NAMPT, RNF130, FCGR1A, ACAP1, GPR157, RPS12, BACC1, MNDA, LZIC, BZW2, CCL4L2, SPARCL1, HDLBP, PMAIP1, RB1, CCT7, HSPA6, GSTM4, RPL34, IFITM2, BUD23, VASP, CKLF, PPIF, RPSA, PTPRC, OAS1, CCDC88A, TRAF1, TCEAL9, SBDS, CBFA2T3, UBE2D3, SAMHD1, ARPC2, SLC46A3, RASSF5, RALY, FABP5, POLR2F, RPL6, DHRS3, RNASE1, RPL21, ITPA, BCL3, PPP1R14B, HNMT, RHOH, LAMP2, LCK, DBNL, RPS16, SFPQ, ANPEP, TAGLN, GPX4, SLC5A3, UQCRH, CISD3, GADD45GIP1, WDR1, MIDN, METRN, SNX18, TMEM167A, P2RY10, IER5L, RAB8B, TSPAN13, EHD4, GLMP, ODC1, IDH3A, HSP90AB1, TPM1, SELL, PLD3, TBC1D9, BSCL2, SPIB, SDCBP, FLNA, HNRNPH1, CD79A, JOSD1, EHD1, TBXAS1, DNASE1L3, PTGES2, SELENOS, MFSD1, LAMP1, SRSF3, COX4I1, ZNF706, PSMB3, TKT, XRCC6, IL2RG, P2RY14, NCKAP1L, BAZ1A, TIMM8B, CD48, RFXANK, PPA1, ACTB, CLNS1A, DHX36, RPL14, ADAP2, NUPR1, KCTD12, ATP6V0A1, HES1, TSC22D1, CD40, RPL17, TRAPPC1, STK17B, ATP2B1, ADRM1, CST3, SUB1, PPHLN1, ATP6AP2, ZBTB10, CFD, RPS18, C1QC, LPIN2, RPL36, CCNDBP1, S100A4, MYL12A, FAM107B, SAMSN1, DNAJA4, SNRPD2, PIK3AP1, METRNL, SERTAD1, CSK, PARP1, NEU1, XRCC5, AKR1B1, NDUFA7, MRPL57, SLC31A2, ITM2B, LY86, KRTCAP2, MT-ATP8, TBC1D10C, TENT5A, IFI27, CYFIP1, KLK3, ARPC1B, UFD1, PPP2CB, TIMP2, CARD19, HIVEP1, AZIN1, GCA, DNAJC21, SDHD, RPS4X, PTK2B, GIMAP4, LITAF, METAP2, GRN, TNFRSF1B, CCND3, RFTN1, SERPINF1, ADIRF, PDE4B, RAB11FIP1, PGAM1, LGALS3BP, GSTO1, RPL29, HMGA1, IK, CD81, DCTPP1, PLA2G7, RPS15A, FCER1G, TXNIP, STOM, APOC2, CREBL2, ARPC5L, CYSTM1, DST, ID3, FTL, ZFP36L2, SDS, ITGB7, SNRPA1, LY96, GADD45B, A2M, TREM2, NDRG1, FKBP4, TCEA1, UBXN1, ANXA1, SERPINB6, GDI2, GLUL, MPEG1, PLEK, MGST1, ATP6V0B, SNX13, CTSS, CST7, IL1A, CD59, PMEPA1, ANAPC5, MRPS33, JAK1, MRPS16, RELB, MT1E, RBMX, CPVL, USP34, UBE2N, CD74, CCL3, GADD45A, DUSP5, NICOL1, UCP2, FLT3, ACTR3, TAF7, CHD1, MALT1, PSMA3, PTRHD1, BEX3, KLK2, VIM, TRIM38, PHYH, DSTN, LPXN, CDKN2D, BBX, RPL32, GSTP1, ICAM3, BASP1, ASAH1, RAN, YPEL5, TLE5, RPL26, RPS13, ALOX5AP, HSPH1, S100A11, SELENOW, RPS27, DUSP4, CD68, TMEM131L, COMMD8, JAML, CEBPB, MTMR14, SMS, CD52, MRPL51, GABARAP, EEF1B2, DBP, ATP5MC1, POLR2K, TXN, KCTD20, SNRPF, NIBAN1, C3AR1, RPL37A, ADAM8, EIF3L, TSPAN33, HNRNPM, DNAJB1, EIF3A, LGALS1, EMC3, MSR1, MAP2K3, RAB9A, ETV6, CACYBP, ARHGAP18, RPL4, TSPYL1, SOAT1, CSNK1D, PSIP1, SLC25A6, SERPINB9, H4C3, IFITM3, DOCK4, C1QBP, BAG3, TYROBP, CYBB, CD37, RPS23, APOC1, IRF7, RPL30, SH3BP5, RAB29, ENO1, ANAPC13, ISG15, PILRA, RNASEK, CXCR4, IDH1, EI24, PSME1, ITPR2, RAP2B, STK4, IER5, BATF3, PRDM2, SUSD3, MAP4K1, RPS21, ACP3, MYO1E, BROX, CCR7, CNN2, HEXA, SEC11A, EDEM1, MT-CO3, S100A9, MT-ND1, GPR132, CD55, ABHD3, UBB, TFPT, PLXDC2, RPS25, RPS3, PDLIM2, PSMB10, KRR1, RBM3, BET1, ATXN10, ALCAM, H3-3A, JDP2, GRSF1, SAFB2, SAT2, PABPC4, SNRPD3, TAMALIN, EEF1G, CDKN1C, CUL1, CCL20, AXL, TERF2IP, ARL4C, FGD2, NPC2, CD1C, RPS6, LPAR6, PLAU, COX7C, ATG3, CXCL3, BCAP29, VEGFB, RNMT, EEF2, HSPD1, CEBPD, LSP1, MT-CO2, CSTA, KDM6B, IFI30, TMA16, FMNL1, NPM1, DESI1, GM2A, SLC25A5, CPNE1, GNB4, MZT2B, RPL36AL, KIF2A, RPS2, LYL1, RPS28, ZFAND2A, PITHD1, EZR, GPSM3, CXCL16, FOSL2, ATP5F1C, LYZ, CD9, SYAP1, HCAR2, CTSA, FCHO2, MRFAP1, APH1A, TMSB10, RASSF2, BHLHE41, MT-ATP6, KDELR2, PRKCB, GPNMB, HSPE1, C3, LTC4S, AIF1, HCAR3, MCRIP1, SF1, MT-ND4, RPL27, RGS10, RPS5, DPY30, JUND, HCLS1, H2AZ1, SRSF5, C1orf54, PMP22, MAPK1, PPIH, DDX21, PRELID1, ENSA, SRSF2, HCST, ELF1, LAMP3, PTP4A2, REL, ILF3, C14orf119, SLC38A1, NPL, PSMB9, PTBP3, UBE2L3, BTF3, JMJD1C, RASGRP2, TBC1D4, TMBIM6, PIM3, GCSAM, ADA, HMGCS1, TMEM70, CCL5, CDIPT, GABARAPL2, H2AJ, TMED9, TUFM, RHOF, CAPG, EIF1B, NR3C1, CAMLG, SCARB2, RPIA, TGFBR1, TSPO, SLC1A3, ABRACL, CCDC50, NDUFV2, SGK1, RAB4A, LAPTM4A, RPL9, GPR34, XBP1, NFIA, ACO2, HMGN3, SOD1, CCNG2, HMCES, CSRNP1, FNBP1, MT-ND2, CCDC12, LRRFIP1, DNAJC15, CYTIP, PGK1, CD83, MICOS10, RPL10, YWHAB, MCL1, LRP1, RAC1, BSG, NRARP, BEX4, RPL18A, AIM2, DOCK5, IFNAR1, PLEKHO1, MIS18BP1, BID, SLC2A3, HEXB, NDEL1, SEPTIN6, GIMAP5, YWHAH

Column: 40164_2023_407_MOESM15_ESM.csv--Unnamed_0
Caption: Supplementary Material 15: DEGs of CD8+ T cells
Genes (464): TUBB4B, PDCL3, SCAND1, CRIP1, HSPA4, RPL31, TSC22D2, TNFRSF9, ANXA5, RPS29, LGALS3, HEBP2, RPS15A, CD38, FGFR1OP2, BCL2A1, TPI1, RPS8, ISG15, S100A6, HMGB2, DDX24, ZMYND11, SERTAD1, JUN, CEBPD, LIMS1, ENC1, NOP53, RPL29, HSP90AB1, MT-ND2, FAM133B, GNG5, CD2, C16orf54, PSMB9, ANKRD28, HSPA1A, GZMB, A2M, RPL18A, TRAT1, TUBA4A, SLC2A3, CMC1, MT-CO2, HSPA6, SAMD9, TLN1, MRPS34, COPB1, ITGAE, RNMT, RPL18, RPL7A, RPL22, CD63, STAT1, VAMP8, DNAJA4, TMX4, IFI27, TSPO, HMGB1, S100A8, HMGN2, ID3, GBP2, EVL, FDX1, RPL21, CD6, RABAC1, XAF1, IRF9, RPL17, MSN, TIGIT, KLK3, PTMS, AUTS2, DDX5, CTLA4, CKLF, CD7, NFKBID, KDSR, APBB1IP, SQSTM1, ANKRD37, CLIC3, TMEM160, RPS3, SELPLG, RPL11, PRKCB, TYMP, RPS6, LEPROTL1, DUSP4, ACTG1, DENND2D, SH2D2A, DBI, PARP14, BCL11B, MCUB, RGCC, GBP5, ZNF683, SLA2, RPL27, KIF21A, PARK7, CACYBP, H4C3, PTPN22, TNF, SH3BGRL3, PSMA4, GZMM, CD27, SLC5A3, SEC11A, ITGA1, PTTG1, RPS18, LMNA, HEXIM1, FYN, COX6A1, CGAS, PPP1R15A, TIPARP, STIP1, IL7R, G3BP2, CD8A, CCDC107, ISG20L2, RPS13, LY6E, REL, POU3F1, MT-CYB, SEM1, RAC1, GPR171, NDUFC2, CHI3L2, ATP6V0B, ATM, RPL37A, CCL3L1, MT-ND3, OASL, RPL19, CTSD, POLR1F, MT-CO3, FKBP1A, TAGAP, TPT1, LIMD2, ALOX5AP, N4BP1, BLOC1S1, TCF7, PASK, PHACTR2, RPS4X, NCF1, CXCR5, PDCD1, PLIN2, GPR183, XCL2, RPS10, INPP4B, CCL5, AKAP5, MRPL41, RPL30, TNFAIP8, SLC7A5, PLSCR1, SMC4, N4BP2L2, FBXO32, NUDC, ZNF331, MRPL18, RGS2, BRK1, MRPL51, UBE2A, S100A4, RPS23, RPL13A, RPS12, SATB1, AHI1, RPS14, LPIN2, MGP, PSMA2, RPL35A, IFI6, LDHB, IKZF3, TOX, NFKB1, S100A9, MRPS6, PMEPA1, IRF1, PSMB8, RPL4, FKBP4, HOPX, EPSTI1, RPL23A, DNAJB4, RPL3, HBB, KLRG1, SH2D1A, CENPF, ADIRF, PLAC8, SOD1, LAG3, HSPD1, EEF1G, PRDM1, ATP8A1, IFNG, RPL5, RPL39, RAB11FIP1, CRTAM, FUS, FRMD4B, PSMA7, COX8A, SEPTIN7, AHNAK, NCOR1, TIMP1, NAA50, TPM3, FTL, RPL26, IER5L, YWHAH, CKS2, GAPDH, APOBEC3C, CD52, RPS16, PSME2, NOP10, MGAT4A, CD3D, RPSA, PLAAT4, FOS, EVI2A, BRAF, GBP1, CD82, SF3B6, ITGB1, BST2, TOMM5, CREBZF, KLRC3, HSPE1, YPEL5, HBA2, GNLY, FCMR, PPP1R14B, JUND, CD96, RAB5IF, WDR83OS, LDLRAD4, RPL37, RPS27A, JUNB, CD5, RPL38, MRPL54, ATF3, CLEC2B, MYL6, TNFSF10, SPARCL1, RPS9, SERF2, MT-ND4L, RPS25, LUZP1, EEF1A1, APOL6, IFITM3, S100A10, TNFSF14, SEC61B, KLF2, IFI16, SLC4A7, HSPB1, GBP4, GZMA, RPS27, LCP1, CD59, GZMH, FASLG, PRF1, SRRT, LGALS1, SPATS2L, RPL13, MPC2, MS4A1, ITM2C, DYNLT1, AHSA1, CD160, C12orf75, SORL1, WDR74, CHORDC1, COX5B, MXD1, S100A11, TOMM7, CHMP1B, GPR65, RPS2, RGS1, EEF1B2, SAMSN1, MT-ND4, CCR7, BHLHE40, PNN, ITGA4, RPLP2, IFITM2, RPL10, EFHD2, CARD16, TNRC6C, GBP3, PPP2R5C, YBX3, ARRDC3, RPL10A, APOBEC3H, NR4A3, UQCR10, RCAN3, LTB, CAST, NR3C1, PTGES3, PAXX, ETS1, DRAP1, RPL14, HSBP1, CLDND1, RPS28, SKIL, PLEK, DOK2, PMAIP1, IFI27L2, CLIC1, RPL6, RPS21, MBP, SUSD3, SH3TC1, NDUFB2, MT-ND5, NDUFA13, RPL15, HSPH1, CD28, ATP2B1, XCL1, MIDN, KDM6B, AMD1, MSMB, DSTN, INTS6, IGFBP7, RBPJ, BAG3, LDLR, RACK1, SRI, RPL34, PHPT1, PABPC1, HMGN3, NELL2, PHLDA1, RPS15, GPBP1, RPL32, KLK2, RPL36A, HAVCR2, CTSC, RPLP0, BTG3, PPP1R2, ZFAND2A, METRNL, KLF3, CCT6A, NFKBIA, MIF, SELL, PLAAT3, ACTN4, SRP14, APOBEC3G, SRGN, POMP, DYNLL1, CLEC2D, TRIM59, RPL28, CXCR6, LSP1, RPL36, CD48, JAML, RPS3A, NR4A2, RPL41, ID2, CYBA, NUCB2, CD8B, CD9, CD3G, ARGLU1, RPS5, TXNIP, GLIPR2, RIPOR2, TXN, TMEM14C, RPL9

Column: 40164_2023_407_MOESM12_ESM.csv--gene
Caption: Supplementary Material 12: Top 10 DEGs of each celltype
Genes (178): PLA2G2A, TNFRSF4, HPGDS, IGFBP7, IFI27, NUSAP1, FGFBP2, FCGR3B, MMP7, NHERF2, PRF1, DCXR, KRT5, NEIL1, ELF3, SCX, GATA2, EGFL7, IFI30, PLVAP, GDF15, CCL5, ACTA2, SOD2, HSPA1B, IGFBP5, MZB1, MGP, RAMP2, NKG7, TIMP1, NR2F2, RDH11, JCHAIN, TOP2A, IRF4, H2AJ, G0S2, WFDC2, XCL1, ADCYAP1, HLA-DQA1, EPCAM, PTGDS, CD8B, IRAG2, VWF, SPARCL1, AREG, GZMK, HERPUD1, FOS, TNFRSF18, KRT18, HMGB2, TIGIT, HSP90AA1, A2M, MNDA, MT1E, IL7R, CALD1, KRT8, CD40LG, MAF, IGFBP4, CCDC144A, ANXA1, CD74, TUBB, TUBA1B, HLA-DRA, FTL, STMN1, GNG11, RGS5, CXCL8, FASN, SFN, LYZ, EREG, XCL2, CTLA4, FBLN1, CCL14, CCL2, TPM2, SLC18A2, CPA3, RTKN2, LUM, BATF, APOE, PERP, FCGR3A, IGFBP3, ACP3, MS4A1, CMTM2, CD79A, DNAJB1, NR4A3, KLK2, VPREB3, CD8A, DCN, IFNG, MPC2, GZMA, MEF2B, SLPI, NAMPT, KLRB1, KLRD1, CCL4L2, TYROBP, DST, GNLY, CD83, C1QB, APOC1, IL1B, MT2A, TACSTD2, TPSB2, RNASE1, RGS1, CCL3, UBE2C, HLA-DPA1, AIF1, NPY, SORD, ACKR1, HMGN2, AQP1, C11orf96, TPSAB1, APOBEC3G, GZMB, MARCKSL1, LTB, SOX4, CFD, S100A8, ATF3, BANK1, NKX3-1, MYH11, IFITM3, GLUL, CCL4, CCL3L1, CCR7, CKB, C1QC, THBD, PLD4, MS4A2, HLA-DQB1, SELENOP, H4C3, S100A2, JUN, MYL9, S100A12, TNFSF9, CD69, GPR183, LDLRAD4, CPE, GZMH, TAGLN, APOD, C1QA, PCLAF, S100A9, COL1A2

Column: 40164_2023_407_MOESM18_ESM.csv--Unnamed_0
Caption: Supplementary Material 18: DEGs of Neutrophil cells
Genes (926): WASHC4, NARS1, ETS2, ARHGAP26, PPP4R1, SFT2D1, ANAPC13, ARHGEF2, C1D, PTP4A2, FTH1, NFKBIZ, SEC22B, CREBBP, FGR, DUSP1, STAG2, CD83, ISCU, ATP5ME, REL, YY1, CIB1, SLC38A1, RTN4, RNPEPL1, SRSF3, SYF2, CIRSR, RPL7L1, ANKRD28, CYB5R4, CDC26, RBL2, SEC61G, SLC2A3, SRSF7, UBL5, PARP8, MAP3K2, KANSL1, GBP2, SMNDC1, RPL23A, FTL, IFITM3, ADAR, ATP5F1E, SLC25A5, HTATIP2, USP7, LDHA, CDC123, NPTN, SUMO2, JCHAIN, MGP, CD53, SELL, GDI2, EVI2A, TPP1, RPS16, GPBP1, FLOT2, GUK1, TMEM91, PFKFB3, COX7A2, ANKRD11, NUP214, ELL2, IGSF6, SP110, PSEN1, CHIC2, SPCS3, TAP1, ORAI2, RPL11, CMTM2, AKIRIN2, TLR2, RPS4Y1, LYZ, PTPRC, SEC14L1, LRG1, COPA, GTF2I, S100A10, APOL6, ASAH1, ATP5MG, MT-ND3, BRAF, PPP2R5A, VIM, COX6B1, ARHGDIB, APBB1IP, RACK1, RPL26, GMFG, SPPL2A, FYB1, NDUFB6, RPL22, EDF1, GBP1, SRPK1, LTB4R, ZNF267, DAPP1, IQGAP1, ALKBH7, CKLF, CDV3, CREBRF, IL1RAP, ACSL1, NECAP1, CD302, ANKRD22, BST1, RPS2, CSTB, CARD16, CHST11, NUMB, PET100, NRBF2, KAT6A, IGF2R, NDUFB3, MT-CYB, ARL4C, TANK, PLXDC2, CD164, RAB8A, PSMA6, EPB41, PSAP, TMCC3, TBCA, PDCD10, NDUFV2, BNIP2, WNK1, PYCARD, HIP1, SOD2, PNISR, MS4A6A, PLXNC1, DEF8, MXD1, DDX21, EEF2, PPCS, SIRPA, UQCR10, LY96, HNRNPA3, EMP3, ISG20, PAPOLA, HMGN2, EIF2AK2, RPL39, RHOA, PHF3, ASAP1, RAB21, NDUFA1, RPL37, GCC2, ATP6V1E1, COPE, KMT5B, RAB32, RNF166, OGFRL1, CD37, PPP2R2A, PPP3CA, FCGRT, FOS, SNN, NIN, DSE, CALHM6, DDX60L, TRAPPC1, ACTG1, C18orf32, ATP5MK, POLR2A, TPM4, PCYT1A, PPIG, DOCK5, CALM2, MAPK1, SRGN, RAB11FIP1, TNFAIP3, RPA3, IFITM2, POLR1F, EIF3E, TNFSF14, PAK2, HMGB1, CLTC, CXCR4, YPEL3, IRAK3, ZNHIT1, ERBIN, NUP153, CEBPD, ELL, MAP1LC3B, PTGS2, SUPT4H1, CACUL1, JMJD6, HNRNPU, ENY2, DNTTIP2, MKNK2, MEF2C, BTG2, TAX1BP1, AGTRAP, MIDN, CD58, MICOS10, ASXL2, STX16, G0S2, OXSR1, TNFSF13B, CLDND1, STAT1, NSMAF, USP34, PPP1R12A, NOP10, YWHAB, PPP4C, CCL4, SLC38A2, CORO1A, FOXO3, PGD, PHF11, HACD4, SNRPG, CPEB4, SET, IKZF1, TNRC6B, HSPH1, HSDL2, RBMS1, PARK7, CNIH4, POLR2L, RPL5, HAPSTR1, DDX18, SVIP, SP3, N4BP1, CYP4F3, EMC7, CTNNB1, MRPS6, NABP1, CISD2, MT-ND5, RPL29, IRF9, GNA13, SLC12A6, TECPR2, LIN7A, TXN, UBE2D1, ADM, MRPL33, NAPA, CYBB, SMIM14, VPS29, UBE2D2, SSH2, RPLP0, MT-ATP6, RNF13, ACTN1, CPD, G3BP2, PCNX1, CHURC1, TUBA1B, SH3BGRL3, RBX1, ELF1, MME, FCN1, ARPC2, CDC42EP3, RPL6, KCNJ15, EIF1, MT-CO1, HSPA1B, CCNDBP1, FBXL5, NADK, TBXAS1, TRAPPC5, CCNL1, GBP5, KIF13A, NR3C1, TMEM154, LPGAT1, GNAQ, IFIT2, ATP6V0D1, RPS3A, PLAU, S100A6, ARID1A, ELOC, CDC73, TAOK3, CPPED1, DNAJA1, RPL12, FAM177A1, QKI, WSB1, RPL35, ARL6IP5, CYSTM1, BAZ1A, TSC22D3, NFKB1, RNF19B, IL1R2, GNS, RGL4, HMGB2, OSM, ATP5MC2, KLHL2, ARF4, XRCC5, SLC11A1, STXBP2, RIPOR2, DAD1, LSMEM1, PRR13, FAM133B, CRIP1, GPCPD1, RNF145, S100A11, TKT, TNFAIP2, LGALS1, SDCBP, FGL2, IFNGR2, SSR4, LASP1, CALM1, CCL4L2, HINT1, ATP6AP2, NFKBIA, TNFAIP6, PSMB3, ARPC4, RTF2, SULF2, CIRBP, SMAD2, CAMP, SRSF5, VCL, SAMSN1, TALDO1, RGS1, ABHD5, RAB5IF, LYN, PRKCB, ATP11A, BIRC3, BRI3, BACH1, UBR2, B3GNT5, IER5, GIMAP4, LAPTM5, TMSB10, FAR1, FGD4, RPS20, SGK1, CDC42SE1, GNAI3, G3BP1, CAP1, ARPC5, NPM1, MT-CO3, PIK3CG, CHMP5, RNF213, CXCL1, RPL30, JUN, KBTBD2, CD44, CPNE3, ARL11, RTN3, SSU72, RPL10A, HEBP2, RAF1, ARID1B, RPL34, ETF1, COXFA4, SNRK, IPMK, ABI1, POLR2K, CALM3, IDS, HNRNPDL, MYO9B, TIMP2, PRELID1, NCOA4, ALOX5, CSTA, HLA-B, PSMB9, KLF6, SNX6, BTG1, DYNLT1, CD55, ADGRE2, METTL9, RHEB, IER2, B4GALT1, KIF1B, AQP9, UBXN4, RPS25, PIP4P2, HLA-A, EIF5, XRN2, LPCAT2, MT-ND1, DENND3, COX5B, LAMTOR4, HPSE, PSMA4, NCOA3, CHMP1B, ZFYVE16, SELENOT, HBA2, ICAM3, PLP2, DUSP2, RBM23, N4BP2L2, NDUFC2, AZIN1, H2AZ1, GAPDH, RAB3D, MALSU1, CTBS, TMEM50A, CDC42, APMAP, ANXA11, CHMP3, COMMD6, RPL9, RFLNB, SNX2, IDI1, DIP2B, PRKAR1A, MARCKSL1, HCAR3, PLSCR1, ATP6V0B, RPS9, SLC25A37, PREX1, CD48, CSF2RB, MCEMP1, CREB5, RAB2A, GK, CD46, MX2, RASSF3, CAB39, PAIP2, ERGIC1, JAK1, CAST, RPS29, DNAJB1, LPCAT1, GLIPR2, MOB1A, TET2, PLGRKT, GPR65, CYBA, ANAPC16, ABTB1, BCL6, PPP1R15A, TAOK1, RPL28, KLF2, NAMPT, MT-ND2, HSPA1A, PICALM, RBM47, STX11, CLIC1, PELI1, RPL18, IQSEC1, TMOD3, HSBP1, RPL36AL, COX4I1, DCP2, SERP1, TMEM59, ELOB, WASF2, CFLAR, PLEK, CD63, TMX4, ANKRD12, CRLF3, TMED5, BLOC1S1, MYD88, STARD3NL, CEP170, RGS18, BCL3, NCF2, SEC61B, NUP98, ARHGDIA, SERF2, AGO4, MED13L, MT-ND4, RPS23, GNAI2, ARID4B, WDR83OS, NBN, PIM3, ARPC1B, WDR1, PPP1CB, LIMK2, PPP2CA, REEP5, NQO2, SP100, HYCC2, ATP13A3, NFKBID, CEBPB, PHACTR1, EFHD2, PRRG4, C1orf56, TUBA1A, MSL1, HINT3, HNRNPC, PPIF, AP1S2, ZFAND6, ZFP36L1, LAMP2, RAC1, BBLN, FLOT1, ITGB1, GPR160, OSER1, SLPI, IGF1R, RYBP, SEPTIN7, JUNB, ELF4, CLK1, POLR2J, DDX17, PPIA, UBE2J1, EHBP1L1, ATP6V0E1, ITPRIP, NEDD8, MAFF, ARHGAP45, TRIR, BLTP1, UQCRB, MT-ND4L, ATP6V1A, TRIP11, TLK1, CHD1, ANP32A, ATP6V0C, CREM, S100A8, DPP8, TAGAP, PNRC1, RNF10, SAMD8, MBOAT7, ARLN, JUND, ENSA, HBB, EHD1, ICAM1, SNAP23, RSL24D1, ADGRE5, GIT2, PECAM1, SF3B2, IL17RA, CDA, JPT1, RNF130, SNRPF, MT-CO2, MBP, TSPO, LYPLA1, MYADM, CD74, DDX24, MSRB1, CLINT1, CXCL2, MCTP2, RPS27A, NEDD9, KATNBL1, PTPN12, TLE3, PSME1, KMT2E, SAR1A, MCL1, CLEC4E, CELF2, B4GALT5, PAG1, TAGLN2, UBC, HLA-C, IRF2BP2, LPIN2, SRA1, ACAP2, PMAIP1, LSM3, TOP1, COX8A, IL1B, GLRX, YTHDF3, EEF1B2, S100P, PPP1R15B, RPL17, DDIT3, PTEN, HNRNPA2B1, ABCA1, PCBP1, EMB, RABAC1, SPI1, HSD17B11, TMBIM6, RAB31, IRS2, FCGR2A, ADAM10, LYSMD2, PHF20L1, ZNF207, NR4A2, MARCKS, CXCR2, NR4A3, IGFBP7, IER3, PURB, S100A4, MAPK1IP1L, ZFP36, VPS4B, FOSL2, FXR1, C4orf33, VNN2, AKIRIN1, RSRP1, TIMP1, RILPL2, CDC40, JAML, RPL19, PABPC1, NEK7, CTSC, GRB2, HCK, TYROBP, ANKRD44, LMNB1, PRRC2C, STK17B, RPLP2, PCMT1, FOXP1, GABARAPL2, IFNAR2, MAX, EIF4A3, PSMA3, ROCK1, CAPZA1, ZDHHC18, RBP7, NFIL3, LITAF, RPS7, STXBP5, FRMD4B, DHRS7, SEMA4D, LAPTM4A, LENG8, STAT3, RPL3, ALPL, RUBCNL, SERINC1, TAF10, MYO1F, CCRL2, CAPZB, KDM7A, SKIL, PRKDC, NOTCH2, RPS21, RPL18A, KIF5B, RSRC2, CD47, LYST, HCLS1, GRN, EIF1AY, STAT5B, IFITM1, SSR2, FRAT2, CD14, SLCO3A1, SUMO1, ADD3, S100A9, RBPJ, USP15, RPL27, FNDC3B, RPS17, RRAGC, POMP, C3AR1, PGK1, MAPK14, COX6A1, HLA-DPB1, ARF1, ELOVL5, COXFA4L3, CYTH4, MID1IP1, RPL8, PLAUR, RPS15A, LST1, EGR3, KGD4, NCF4, RXRA, TMEM71, PADI4, CYTIP, FNIP1, TGIF1, EPC1, DGAT2, DUSP3, NPC2, SRRM2, SLC25A3, MED13, GOLGA4, PFDN5, SAT1, RPS24, PFN1, RHOG, CKAP4, PPP1R18, TSPAN2, TLR6, IL10RA, RAN, ATP6V1B2, HSP90AA1, RAP1B, FAM53C, ZNF281, DYNLL1, RPL7A, HECA, CCL3L1, ATP5PB, LAMP1, EP300, SQSTM1, GNB1, RHOB, SPCS1, ZNF106, ZFP36L2, KMT2C, SQOR, RBM39, CFL1, IRF2, CD69, PSMB1, COX7A2L, EIF3K, NCOA1, ATP2B1, MAP4K4, TDP2, UQCRH, JOSD1, SENP6, MEGF9, C5AR1, ZBED11, IFI30, ACTR2, DDX6, CARD8, SPATA13, CXCL8, WAS, PYGL, EGLN1, AKNA, SMAP2, TOMM7, RPL37A, VMP1, ELF2, CUL5, UBN1

Column: 40164_2023_407_MOESM21_ESM.csv--Unnamed_0
Caption: Supplementary Material 21: DEGs of B cells
Genes (388): SYK, H4C3, ATP5MG, MYO1E, KLK2, MT-ND4, PTPN18, GGCT, RBM38, TMEM131L, ACY3, DBNL, HERPUD1, IGFBP7, BIK, GZMH, CD69, LGALS1, LTB, TCF3, LSM10, SRSF9, SIAH2, MBD2, EIF3L, HNRNPM, CRIP1, FOS, UBE2J1, OAZ1, MSMB, CD72, POLR2J3, BLK, SPIB, CLEC2B, GZMB, VPREB3, CD53, IFITM3, CFL1, PSME2, EIF3D, RGS5, CD2, SRSF5, PCBD1, MYBL2, ATP5F1A, BASP1, TXNIP, CCNI, LY6E, EAF2, SLC38A1, GRB2, ACTB, UCP2, MME, PEG10, BCL11A, STRBP, EGR1, CD63, LYPLA1, DTX1, LIMD2, WDR74, ARPC1B, LUC7L3, GCHFR, TPD52, CTSC, FTL, SSBP2, DOK2, CST7, CTSD, KLK3, CTSH, BCL2L11, TERF2IP, ARPC5, CD79A, NUPR1, SYAP1, SUSD3, SUGCT, TCEA1, RPL4, MS4A1, MGP, CYFIP2, TAGLN, SMIM14, ZNF331, ZNF106, HLA-DRA, IRAG2, HCLS1, HMCES, PKM, LMO2, CD19, EML6, HSPD1, TNFRSF13C, DEF8, LY86, CD8A, MARCKSL1, CDCA7, PLAAT4, MCM5, BTK, CD74, NEIL1, CD3D, BLOC1S6, ARHGDIB, MZB1, APOE, MARCKS, PAG1, RFTN1, EIF4EBP1, HSP90AA1, HSPA1A, CEBPD, AGTRAP, DUSP4, YBX1, HLA-DQB1, MYBL1, MGST3, COL9A3, NUGGC, ADIRF, IL32, MT-CO3, STAP1, BCAS4, NKG7, CD8B, KRT18, METAP2, RBM3, SOCS1, CCL4, TRABD, SPATS2L, NOP58, MKNK2, EIF4H, CD9, PAXX, EMP3, PABPC1, GGA2, S100A11, ATF3, FGD6, CD3G, LPXN, PARP1, HMGA1, ZCCHC7, JCHAIN, KLHL6, NCOR2, ANKRD13A, HDAC7, SKAP2, RDX, HMGN1, GAMT, STX7, CD38, RBMX, B2M, NPC2, MT-ND2, RHOH, H3-3A, BAG3, S1PR2, SEL1L3, SH3BGRL3, DEGS1, HSPA1B, RAB30, NCF1, HMGB1, LYN, CXCR5, CORO1A, IMP4, PLCG2, CD70, EHMT1, RASSF6, GNAS, CCDC144A, USP34, DNAJC15, SYNE2, ACTR3, BPTF, GDI2, PRDX1, SELENOW, LAT2, FAM3C, PPDPF, CD7, HDAC1, LPP, LDHB, GMDS, TMEM141, RBM6, CLEC2D, YWHAB, DBI, MT1E, DCAF12, REL, A2M, RGCC, ACTG1, SH3TC1, VIM, IL16, APOBEC3G, TNFSF9, HCST, HSPB1, CPNE5, LSM8, MT-ND3, POLD4, IER5L, PRPF40A, GSN, ATP5F1B, CCL4L2, HRK, ARPC2, TMEM156, HMGN2, RAN, POU2F2, MSI2, CD81, SEC14L1, TCF4, RUBCNL, BACH2, UBB, RHEB, SERF2, S100A8, ANXA2, CLIC4, HES1, TXN, CD40, CNTRL, MAP3K8, SORL1, EFHD2, ZNF141, CD79B, MBD4, HLA-DMB, RPS26, IFI27, IER3, BCL7A, ITM2B, AIF1, S100A4, CCDC88A, LAPTM5, PPP1CC, SEPTIN6, LCP1, BLNK, ID2, CD22, NANS, THRAP3, S100A9, GPR183, CYB561A3, RAP1B, CUL3, SLC25A5, AIM2, TNFSF10, ALOX5AP, MIF, PNN, DNAJA4, TCL1A, FANCA, CCL5, CST3, GAPDH, UBE2R2, DNAJB1, GSTP1, TKT, MEF2B, ANP32B, RAC2, PXK, CMPK1, MOB1A, ISG20, ARPC3, CKLF, DAAM1, TNFAIP3, AICDA, ISG15, MT-CYB, GZMA, SPARCL1, TIMP1, SWAP70, RGS1, HBB, GRHPR, GPR18, FCRLA, MT-CO2, RASGRP3, TBC1D1, FAM76B, GIMAP7, TMEM238, RHOB, HNRNPA1, LBR, CENPX, CISD3, ODC1, ST6GAL1, PRPSAP2, JUN, MAP4K4, HBA2, DCXR, PTMS, PDLIM5, TMEM123, MT-ND5, POU2AF1, SMDT1, CCDC69, ANXA1, RPRD1B, TMEM243, NSMCE3, EIF3F, MT2A, ITM2C, SLC25A3, H1-10, CD59, HLA-DQA2, RGS13, IRF8, BOD1L1, DAPP1, S100A6, SUB1, SQSTM1, ARLN, IFITM2, IL4R, MT-ND4L, H2AJ, ITGB1, SERPINA9, PIM1, HLA-DMA

Column: 40164_2023_407_MOESM17_ESM.csv--Unnamed_0
Caption: Supplementary Material 17: DEGs of NK cells
Genes (403): HIVEP1, MAFF, RAB29, S100A4, RPL13A, PPP1R14B, HBB, XCL2, CD63, BCL3, BTG3, TOB1, STARD3NL, RPSA, ITGB1, GZMK, IGFBP4, MCUB, RPS2, LCP1, SYAP1, CRTAM, MYC, TNFAIP3, MT2A, HSPA1A, SMAD3, BCL2A1, ATP5F1A, ELL2, SLC35A3, APOL6, BAG3, GLIPR2, FAM3C, GPR183, FYB1, CKLF, VPS13C, NUCB2, RELB, ICAM3, SRGN, PRKD3, KMT2E, DNAJA4, UAP1, BCL11B, RNF19A, SH2D1A, DSTN, FGL2, CCL4, S100A6, GRPEL1, CD160, CD69, H4C3, SELL, DENND2D, SERBP1, ANXA1, GNAS, EEF1G, SLC25A5, HSPD1, ZC3H12A, ACSL3, SH3BGRL3, CCR7, PDCL3, ARL5B, ITM2C, NINJ1, PSMD13, TUBB, WDR74, PERP, PTGDS, DOK2, S100A11, PLAAT4, EIF3L, EVI2B, CD83, ATF3, ZFP36L2, SLC3A2, RUNX3, TAPBP, CSRNP1, ADGRE5, RPS27, H2AC6, OASL, GZMH, GNLY, PHF20, GALNT2, CD44, NDFIP2, MAP3K8, DUSP1, IER5L, SATB1, CHI3L2, MXD1, EI24, SIPA1, HSP90AA1, CAST, FCGR3A, TXNIP, IFI27, IFI6, PIM3, RPS29, FRYL, MPC2, RPL22, SLC38A1, TCF7, EEF1A1, CMC1, PTMS, BACC1, FYRD1, NFKBIA, DNAJA1, C18orf32, RPL36, UCP2, VPS51, PLIN2, ANKRD28, ZNF683, NR4A3, SOD2, SF1, TPM3, IFRD1, SEC14L1, RPL5, ID2, IGFBP7, CD3D, RPL22L1, USP36, TMEM147, C12orf75, RBBP8, PPP1R15A, RPS10, WIPF1, TNFRSF9, HLA-DRA, DNAJB1, PLAC8, DDX24, HLA-DQB1, RPS23, POLR2K, ARHGAP4, LTB, EEF1B2, ISG15, FAM177A1, MYLIP, RGS2, PLCG2, PDLIM5, NCOR2, ALOX5AP, SEC11C, RPL23A, AHSA1, CLDND1, IL2RB, ITGAE, EML4, ANKRD37, B3GNT7, RABAC1, CCL5, GSTP1, CD74, NFKB1, SMAP2, AKAP5, SAMD9, NOSIP, CSF1, ZNF331, RPS15A, FCER1G, LGALS1, IER2, LDLR, POLR1F, CCPG1, S100A8, HSPA5, PPA1, ABHD5, MRPL18, COTL1, ARRDC3, MT-ND4, DHRS7, LIMD2, PDE7A, GPSM3, IFNG, PTGES3, ITGA1, KLK2, MGST3, BTF3, HSP90AB1, LMBRD1, HLA-DQA2, TC2N, HIVEP2, GZMA, CYP51A1, RPL37, KLRC2, SOD1, ID3, ZFAND2A, RPL34, MT-ND5, TIMP1, GLUL, CDKN2C, SEPTIN9, MIDN, ANP32A, ARRDC2, HSPA6, MGP, CD55, AUTS2, SPATA13, NFKBID, REL, SEPTIN7, FTL, PABPC1, DENND4A, IRF2BP2, TAMALIN, JAK1, RPL3, TRAT1, CNOT6L, ISG20, TENT5A, CYLD, GBP1, ETS1, SELENOW, KRT86, TGIF2, NFKB2, RBM38, RPL36A, RPL10A, VPS37B, CHORDC1, RPL13, ARL4A, NUFIP2, CD52, ABHD3, EIF4A1, ANKRD11, ORAI2, RBPJ, RACK1, IRF8, RAB5IF, SLC5A3, CCL3, CCL3L1, YPEL5, AREG, IL27RA, S100A9, LMNA, DUSP2, RGCC, LYST, LITAF, SAT1, FOSL2, SKIL, TNFRSF18, GZMB, HBA2, MRPL14, HLA-DQA1, YBX3, XCL1, CTSD, CLEC2B, EEF2, BRAF, SLBP, VIM, KDM6B, NOP53, ARID5A, RPL18A, HSPA8, RPS18, JMJD6, SPON2, BHLHE40, JUN, GLRX, HSPH1, NEU1, LAIR2, DNAJB4, NFE2L2, CST3, FKBP4, DDIT3, MT-ND4L, RPS5, RPL35A, CLK1, CKS2, PLAAT3, BAZ1A, ZBTB16, TPT1, RPL4, RHOB, CLIC3, NCOA1, MT-ND2, CACYBP, ENTPD1, RHOG, B2M, FYN, PTPN6, KLK3, HSPB1, GPR174, ANKRD12, HSPA1B, LPXN, TIGIT, ACP3, BRD1, CORO7, IL7R, OTULIN, RPLP0, CD9, FGFBP2, RGS16, RECQL, PRF1, RIN3, LDHB, NUDC, RPL9, LGALS3, HOPX, ATP1B3, TUBA1A, ANP32B, STMN1, ARID4B, ABLIM1, CAMLG, RPS21, LIMS1, MSMB, BIRC3, PDE4B, LDLRAD4, CALR, MYL6, MTSS1, DEDD2, CCL4L2, FGFR1OP2, PMAIP1, KRT81, DDX17, RAB8B, HINT1, NR4A2, HSPE1, NFKBIZ, DYNLL1, PRSS23, TNIP1

Column: 40164_2023_407_MOESM20_ESM.csv--Unnamed_0
Caption: Supplementary Material 20: DEGs of Th cells
Genes (190): PDE3B, IGFBP7, KLRB1, MT-ND3, IRF1, BRAF, RGS2, MT-ND2, CST3, H3-3B, RPL41, YPEL5, CLEC2B, RHOB, CCL4, EMP3, RPS26, GZMA, KLF3, HLA-DPA1, RGS16, A2M, RPSA, GPR65, RPL35A, CDKN1A, MT-CO1, KLK3, MT-ND4, EGR1, CD69, SELL, CACYBP, AHNAK, DNAJA4, RPL9, NEU1, LIMS1, TCF7, FOS, SQSTM1, HLA-DRB1, HSP90AB1, IER5L, H2AX, HECTD1, PER1, PRKCA, ARL4C, RGS5, GPSM3, P2RY10, GZMK, S100A6, LTB, S100A9, CNOT6L, RNASEK, FTL, H4C3, IFNG, HSPA1A, RPL37, ZFAND2A, EEF1G, ID2, MT-ND4L, GADD45B, SMDT1, MT-CO2, GBP5, USP36, S100A4, RNF19A, NDRG1, MT-ND6, DUSP4, MT-ND1, CST7, S100A8, RPL4, CTSL, STAT1, CHD1, JUN, ZDBF2, AREG, CD63, PABPC1, IFITM3, METRNL, LGALS3, JMY, ATF3, CKLF, APOBEC3G, FYB1, S100A10, KLK2, TPM3, HSPA1B, NCF1, ADIRF, TRIM8, NR4A1, NSMCE3, RPL37A, CCR7, RPS10, RPS9, SPARCL1, LDLRAD4, ANKRD37, RPL36A, SARAF, RPL27, HERPUD1, TXN, S100A11, ISCA1, TNF, CAST, HLA-DPB1, RPS6, RILPL2, CKS2, TLE4, DNAJA1, STOM, GPR171, HSPB1, HSPH1, EEF2, DYNLL1, CLIC1, MSMB, APOE, TRAT1, RPS2, MXD1, LDHB, ALOX5AP, DNAJB4, B2M, HSPD1, GPR183, DOK2, ITM2A, C12orf75, IFITM2, TXNIP, EEF1A1, PTMS, SIRAL2, SOCS1, RPL3, WDR74, MT-CYB, IL32, DNAJB1, CD2, MT-ND5, CAPG, UCP2, PLAAT4, IER2, ADD3, FOXP1, SH3BGRL3, LGALS1, MGP, RACK1, KLF2, HBB, MT-ATP6, MT-ATP8, CCL5, GPR18, MT-CO3, ANKRD28, PMAIP1, CD55, PGAP1, FOSB, TNFSF10, HSP90AA1, HBA2, BHLHE40, IRF2BP2, UBB
